Gene lists read by software from the paper's tables and supplementary files (Rummagene). Names were converted to human gene symbols, whatever the organism studied; row order is not kept.

Genes (11): NONO SEC24B SGMS2 DYRK4 WDR45B AKAP4 HTT NPS ABCB8 CLIP3 SLC6A6
Column: mmc2.xlsx-Foglio1-Unnamed_1

Paper: PMC11573607
